Paper: PMC7192845 (part 2 of 2)
Gene lists read by software from the paper's tables and supplementary files (Rummagene). Names were converted to human gene symbols, whatever the organism studied; row order is not kept.

Column: 41375_2019_659_MOESM2_ESM.xlsx-Table_S4-Unnamed_2
Caption: gene [11]. Prior to use, uniform library sgRNA representation and complexity was confirmed (Fig. **S1**)  Supplementary Tables
Genes (179): AASDHPPT, SFXN1, OCRL, SMYD2, CCT8, VKORC1, PDE6D, LAMP3, ANGPTL4, XPOT, TMED5, RRP15, KLHL27, CFAP298, C21orf91, RPS27L, CACYBP, CCDC6, USP14, MRPL39, FIGNL1, EBNA1BP2, NUDT19, PXMP2, PSMG2, PABIR2, SMS, AMER1, DPY30, NUDT3, SDHAF4, ILKAP, CLNS1A, NDUFAF5, SERBP1, ATAD3A, HSDL2, PSME3, RSBN1, SLC68A1, EEF1E1, CDC16, TRIM45, CAD, TEX30, EXOSC8, TMEM69, GEMIN6, NIFK, MRPL44, OSTC, SSBP3, SUCLG2, TIMM17B, NDUFAF4, TRMT2B, DLAT, CHCHD4, RFC4, MRPL51, GTF2F2, MRPS16, ENY2, CKS2, PA2G4, E2F6, GPN3, HIKESHI, CCT7, SLC25A37, SLC16A1, HDAC2, MYB, ATP5F1B, MRPL18, GEMIN2, ILF2, MRPL45, SELENOI, LYAR, CTPS1, EXOSC7, IDH3A, PEBP1, SLC35A1, AGPAT5, NDUFB2, CDC73, COPRS, RWDD4, AKR7A2, DCUN1D5, HTRA2, MTX2, STRBP, HMGB3, TTC4, ETFB, MTF1, FAM3C, RRS1, PTGR3, DTYMK, GID4, RRP8, ORC2, ENOPH1, FTSJ1, RBM14, BCAS2, MRPL41, PDCD2, MTF2, TYMS, UTP11, NOP58, NUDT5, NARS2, MTFP1, MRPL50, NDUFC1, GTF2I, SKIC8, UTP18, DGCR6, WDR36, DTD1, ACP6, GALNT2, CALU, PCBD2, DYNLRB1, ETFA, CENPP, TXNRD1, SERF1A, PTPRS, FARSB, PTTG1, POLR2H, KRTCAP2, TMEM186, NDUFA9, SUCLG1, UBQLN4, XRCC6, SNRPA1, THAP12, PPAT, DKC1, TRIM37, MRPL42, DRG1, GSPT1, KDELR2, MZT2A, CDK2AP1, DUT, PHKB, C4orf46, COASY, EIF1AX, COQ9, DDX19A, CBX5, HMGN5, TASP1, IMP3, NAA10, TMX4, METAP2, TIMM8A, ST13, MRPL35, RAD1, POLR3K, CETN2, SEPHS1, PPP1R3E

Column: 41375_2019_659_MOESM2_ESM.xlsx-Table_S4-Unnamed_3
Caption: gene [11]. Prior to use, uniform library sgRNA representation and complexity was confirmed (Fig. **S1**)  Supplementary Tables
Genes (330): PRAM1, RIPK1, OLFM4, ST3GAL5, MAP3K9, SZT2, CCNL2, CLEC4D, SLC11A1, ARPC2, APOBR, TRIM34, SYNJ1, XPO6, NF1, PDE4B, LRRFIP1, ZBP1, TMEM243, PRR13, KLF3, C5AR1, CD244, TMEM131L, EIF5A2, LRPAP1, BST1, ATP7A, PFKFB4, KIAA0513, MIER1, STARD3, KCNH3, FYCO1, AKNA, PHLPP1, SLC12A9, SLC30A7, VPS54, CCDC88B, SAMD9L, UNC93B1, FTH1, CDC42, SLC31A2, COL1A1, ZBTB20, AMPD3, ZNF513, CSF1R, CRISPLD2, DNAJB14, MARCHF1, TCP11L2, CLEC7A, SIK3, RTN4, LARP4B, KIAA0232, HERPUD2, SYTL3, TPST2, MAPK13, GPR65, FPR1, CCNL1, MYADM, TSLIG3B, TM9SF2, SH3BGRL, RAB8B, SLC15A3, ANXA7, AP1G2, MAP3K1, TRIO, ZNF263, SPIRE1, CD300A, RBM42, CD80, RASSF5, PIK3AP1, ADAP2, NADK, GPR18, IPCEF1, TMSB10, SSH2, RFFL, MVD, APH1B, ATOSA, TBC1D14, SEC16A, NFKBIZ, MAPK7, CLEC4E, XDH, TOR1AIP1, TPM4, ARHGAP30, SQSTM1, PICALM, ZNFX1, GDI2, INPP5D, TMOD3, ZSWIM8, TMEM154, CWC22, SKIL, SMAD4, PTPRC, FILIP1L, SAT1, GRN, CYLD, TNRC6A, HAAO, SAMD8, SLC38A6, NR2F6, CTSB, LYN, MPEG1, ZFP36L1, HCFC1R1, YPEL3, MPPE1, MKNK1, ADD3, PTPN1, SH3GLB1, LITAF, PTGER4, PLCL2, IFNAR1, SCAND1, SNAPC3, AK8, SLC37A3, C16orf54, SENP6, SIRPB1, PSME2, CREBRF, CFLAR, LYZ, RNF141, KLHL41, TM2D2, IFI16, CYBB, CYP4F2, H2AC25, MAP3K8, MMP8, VAMP4, FAABTP, GPR35, CCDC9, CCR2, KLF13, SLA, OTOA, MALT1, SLC71A1, MED15, PNPLA8, FAM76A, H2BC10, USP7, RNH1, EPSTI1, LEPROT, TTC14, CD99, MYH9, PCMTD2, TLR2, CREB3, FKBP15, NEK9, HCK, TSEN34, NPC2, PHF20L1, ANXA1, TMEM106A, GSAP, VMP1, LTF, CDK11B, CD300C, NISCH, LSP1, FPR2, MFSD6L, PITPNA, NR3C1, LILRB3, SH3BP5, CTDSP2, SAMTOR, TMEM71, C6orf120, CCM2, RBFA, SNX10, THEMIS2, HERC4, SAMSN1, GPNMB, SF3B1, PLD4, NUPR1, TTC7A, CAMTA2, CSNK1G1, CKAP4, EVI2A, SLC25A28, TRPS1, PABPC1L, TMEM219, KMT2C, IFT122, CPEB2, ITGAL, ITGB5, HAPSTR1, STARD9, C9orf72, YWHAZ, BTG1, ZC3H11A, SOAT1, SLC12A6, CORO1B, IRF5, CDK9, TMEM140, RELT, UBP1, GOLM1, LMO4, PLCG2, PAG1, BCL10, RELB, MLXIP, LCN2, RRBP1, IKZF1, CSK, GPCPD1, PILRA, PIK3R6, TP53INP2, GRK6, RAF1, UBE2J2, HACD4, VPS37C, RALGPS1, ATP13A2, UBE2H, SNRK, IL6ST, ACTR2, B4GALT1, POLB, CD300LF, TRIM5, GNS, MKRN1, MYO9B, IL13RA1, PPP4R1, SFXN5, AP2A2, IFNAR2, H2AC17, STARD5, CDC14B, TP53INP1, MPP7, PPP4R3B, MSN, IQGAP1, DGAT2, MAF1, FAM13B, KMT2E, STK10, RIN2, LILRB4, KIF3B, PSME1, TBC1D23, TIPE2, NSD3, FDFT1, PNRC1, STX17, H3-3A, NIPA2, TREX1, TMEM268, DDI2, APOBEC1, SLC44A1, MCL1, WIPF1, BMF, SLAMF9, TGM2, FYB1, MARF1, NCOA3, GCNT2, CLN3, CALCRL, C1orf54, VTA1, NAPSA, EPS8, TPD52, SRPRA

Column: 41375_2019_659_MOESM2_ESM.xlsx-Table_S6-Unnamed_1
Caption: gene [11]. Prior to use, uniform library sgRNA representation and complexity was confirmed (Fig. **S1**)  Supplementary Tables
Genes (1358): TMEM266, NFAT5, ERCC3, METTL17, CEBPG, ANKRD28, ENO1, DDX3X, TIPARP, PLEKHG2, DCTN2, SAA1, CENPK, CD37, SWAP70, MSL3, CX3CR1, CHM, ARL11, IRS2, MSRB3, QRSL1, RAB3GAP2, FAAP24, ZNF431, RRAGA, ZC3H13, DBF4, PLAUR, SNX3, TRA2B, POLH, TNFSF13B, COX6B1, RPL13A, MRPS18C, ARHGAP4, ME2, ATXN10, MMACHC, RPL10A, PRDM15, CD83, PLAC8, SPG7, RPS20, ATP6V0A2, CEP78, DCAF13, BNC2, POLG, HEATR1, EVL, MMP14, TREM1, RPL23, SESN2, BIRC6, H2AC25, KCTD12, S100A6, TRAPPC1, MAP2K3, EXOG, CHCHD4, ITGB1, CXCL1, SRSF2, CHAF1A, USP37, TRAPPC2, CABIN1, CPD, TYMP, GPATCH4, BRCA2, RPL36, GOLPH3, TMEM248, RBM38, SKIL, LAT2, SEC31A, FCAR, PPCS, GNL3L, IFNGR2, TGIF2, LPL, NOD2, CIAO2B, HLA-DQA1, SAMSN1, RPL19, RB1, VRK3, DTL, CNOT1, VPS4B, TMEM101, NCOA5, SNRNP48, YWHAZ, DYRK1A, ARHGAP9, SMARCD2, PTPRE, ESYT2, NUP210, CHMP5, NDUFV3, INTS1, TGM2, METTL16, PTP4A1, MFNG, GPX4, RASGEF1B, HSPB1, RPL37, HMGXB4, SMAD3, DDX3Y, GPAT3, NIN, CD58, SOS1, RPS5, PEA15, ZC3H18, CD82, CD300A, BTG2, HNRNPH2, SLC15A2, ZRANB2, CREB3L2, NAMPT, ABCB9, BTG1, CCT6B, EFR3A, MOB2, ARMC6, NUP62, RPL32, DBI, TTC3, SLC20A1, ARHGEF1, HLA-B, RPS7, SPNS1, VRK1, TLE3, KPNA1, NFKBIZ, CLN3, RPLP2, MAP7D1, HCST, NUP50, ATXN3, MYCBP, SMARCE1, RNPEP, FLII, PTPRC, NDUFA10, ABR, ZHX1, TMA16, MTF1, FANCM, RACK1, DGKZ, CRNKL1, MCC, ITPRIPL1, TBCB, HTATIP2, TP53BP1, CLDN15, PLCB2, NDEL1, CCNI, SDHC, ABHD15, LRPAP1, MXD1, NT5C3A, TIMM10B, NOP58, ZNF24, RPL6, YPEL3, SRSF6, GAB2, PRKAR1A, GRINA, ATP1B3, USP53, JUNB, MAP3K3, PPP4R1, POLRMT, C21orf58, GTF3C3, FCGR1A, FAM217B, BAZ1B, PTPN14, HLA-C, ATXN7L3B, LILRB1, ITGAM, SUSD6, CPAP, TRPM7, TTC7B, TIA1, PCM1, CD4, ZNF551, ZNF785, MCM8, ALDH2, EGR3, RBM27, RGCC, STIL, HLX, CXCL8, PHACTR3, NCAPH, SAT1, UBXN6, ALYREF, CD44, NAA38, PRICKLE2, NFATC3, ARL6IP1, AP2B1, SLC25A11, ZC3H12A, IER5, ALKBH7, GART, IBA57, NSMF, USP40, ZNF787, RAB5B, NDUFB7, LTA4H, EIF6, IRF1, MTX2, LMO2, PLEK, FOSL2, IL10RA, GPX1, NECAP2, SLC11A1, CRLF3, GBP2, VCL, SDHB, KCNMB1, SMIM30, SERPINH1, TIMP1, BRIP1, KDM6B, GPAA1, DNAJC3, CCDC117, PIGM, IFNGR1, CNTLN, MYSM1, ATRX, OBI1, CUTA, RNASEL, SHQ1, S100A9, RGS2, RBM14, SLC27A3, VIRMA, CWC15, IL1B, FES, TOMM22, ACADS, SPIB, BTF3L4, RPL28, CCL2, NFKBIA, CWF19L1, SLC35E1, PRKACA, SUGT1, SNRNP27, LCP1, IVNS1ABP, ZXDC, NUMA1, SMAP1, TAF1, HYCC1, SYVN1, SNX6, IL10RB, PDP1, KLF13, DUSP6, ERMP1, MICAL3, MRRF, ARFGAP2, RPL11, CLOCK, ANP32E, CCDC150, NDUFB4, SCPEP1, LAPTM5, NXPE3, CSTA, KIF3B, NDRG3, RPS15, STAG1, COTL1, TKTL1, GET1, GTF2H1, LCOR, UBTF, RAB8B, KNTC1, DSE, RPL31, LRRC8A, RIPOR2, RGS16, RNF114, PPP1R15A, LMNA, CHST12, BEST1, UNC13D, ZWINT, RBM47, MPHOSPH9, ANAPC4, FTL, RPS28, CLTB, HADHA, ZNF566, TPT1, PLLP, PSAP, APP, TGOLN2, PIAS4, TARS2, PSMB9, SRPK1, FURIN, BMERB1, CERT1, COPB1, BCL10, ITGAL, LRPPRC, CRKL, LRRC4, PTGS2, CEP295, SLC17A5, PLOD1, POU2F2, RPL12, USP9X, SYNE3, TMBIM4, BLNK, METRNL, PAK1, RBM7, FAM222B, D2HGDH, VPS37C, SIRT7, GHITM, ZNF280D, TSC22D3, ADPGK, RYBP, YPEL5, ZNF44, METTL8, WDR1, NR3C1, DGCR8, AFF3, B4GALT1, PRDX1, FBRS, ICA1L, C5orf63, KLHDC10, CETN3, NFE2, PYCARD, CARD19, CD74, RPS19, PPP1R16B, RSL1D1, PRDX6, ELOB, TPM3, NABP1, SYAP1, ZMAT2, PPA2, CAPG, ZNF800, WDR43, IRAG2, PMAIP1, PIF1, MFSD6, RRN3, SUCLG2, LIMK2, ZDHHC2, AARSD1, HAUS3, ZNF532, MNS1, ARF6, RPS4Y1, RAPGEF1, SPN, IFI27L1, ZC3H12C, PPM1L, ATG4B, CLCN5, INPP5D, TRIM27, TLR6, RSBN1L, UBAP2, UVRAG, NDUFA3, LRRK2, FLCN, NUCLEOLIN, ATP5MG, CCDC142, ZNF500, YLPM1, DRAM1, PPM1F, VAPA, AP1S1, ELMO2, FASTK, ELOVL1, CHD2, TOP2A, ARHGEF7, METTL2B, ZNF521, MORF4L1, TIMM50, RERE, USF2, PADI4, ARGLU1, CD55, HINT1, EIF3E, SNTB1, ENPP4, XRRA1, RAB29, EHD1, FFAR2, USE1, SREBF2, DYRK2, ZNF224, MAPDA, NUP85, EIF2B5, NFIL3, KIF5B, XIAP, DPP8, LAMB3, PNRC1, RNF19A, TAF15, MAPK6, S100PBP, ITGAE, REPIN1, RPS2, NR4A2, TMEM167A, CSNK2B, DHRS7B, NDUFV1, NID1, C1GALT1, C1orf35, APOBEC3C, LACTB, ALKBH5, ZNF358, RILPL2, NFKB1, PLK3, UBE2E3, RHOT1, SQOR, UBA2, ARL17B, FIP1L1, C3AR1, SLC43A2, PPIL3, MYO15B, PCYOX1, MLXIP, CEP192, SLC16A4, DNPH1, RNPEPL1, SCO1, MAST2, ELP1, EEF2, TASP1, TAX1BP1, PHTF1, RIOK1, ITFG2, PDE3B, MCTP2, RXRB, PPP3CB, AGPAT2, TRMT1L, CST3, FOXN3, ATAD2, MCRS1, LYN, PSMA6, ZFYVE21, THAP7, CASP2, RSPH3, CD180, HLA-E, AKAP8, NCOA3, ATG7, ITPA, DDX49, AZU1, SP1, TRIM69, ZNF367, SPC25, ATP5F1E, TONSL, FCER1G, ZFP90, CCDC66, CMIP, IVD, PPIP5K2, TDP2, OGFR, ESCO2, UQCR11, LGALS3, RAP1A, TUT4, ZNF526, NASP, CCM2, NEDD1, ARL4A, PRKCD, PHLDA1, BRCA1, TARDBP, RDH11, IL13RA1, TPD52L2, VCAN, NUF2, MYO1C, SLC25A42, TADA2A, MPEG1, SLC38A7, CTNNB1, ZNRF2, CLSPN, CYB5R5, MSMO1, RASSF2, MAPKAP1, KLF6, LSG1, NOM1, RTN3, FAM111A, CBR1, COMMD9, SKIC3, ATG12, OSTF1, CUL3, OLA1, KATNA1, SASS6, UBE2Q1, BNIP2, UGCG, TNFSF14, PECAM1, UBLCP1, CKAP4, THAP4, LETM1, CASD1, SMCO4, LGALS2, PHKG2, RBPJ, MRPL4, PHRF1, RPL38, PRL, GPS2, LAGE3, ALDH16A1, CENATAC, SERP1, NR1D2, SYNGR2, ZNF766, CD63, RRP15, CHTF8, DCTPP1, HES1, SLU7, FUCA1, ZBTB38, LFNG, G0S2, PSMB4, XPNPEP1, RNF130, UQCC1, FDPS, AAMP, TFR2, KRI1, ABHD18, SEL1L2, CNOT7, PCTP, LYL1, ALCAM, TMEM161B, BASP1, FAM53B, CHMP2A, RTF1, MINPP1, GPATCH11, ZNF514, SF3B2, GET3, TAF11, CRAMP1, HIPK2, HDAC7, NOL7, OFD1, TMEM170A, SREK1, CARHSP1, GNB1L, FANCA, CSRNP1, BCL3, GABPB2, REPS1, S100A12, ANXA1, S100A4, KIN, TMEM154, PRPF39, FLNB, UGGT1, FLI1, SPAST, PPP1R18, CMC2, MS4A6A, SRGAP3, SLC25A38, OGT, NADSYN1, HMGN3, ADAM8, NKAIN2, UHRF2, EIF3I, IRF3, PLXDC2, ARHGAP45, GPS1, ARHGAP26, MCL1, THYN1, TYK2, PGBD1, RSRP1, ZBTB16, IRF2BPL, EGR1, DNAAF11, GSAP, MR1, MILR1, RAB31, S100A8, RNF145, CYTIP, MRPS11, TMEM214, TUFM, MAFB, RREB1, PARP2, ARHGAP1, FXR1, RTN4, BCL2A1, LRRCC1, MPV17, VEGFA, CITED4, CBX1, CDKN2C, MIS18BP1, RAB35, SKIC8, LAMTOR2, SRP68, STEEP1, TMEM33, DAGLB, ASH2L, RIN2, CETN2, FBXO33, CREM, INHBA, FARP2, TMOD3, RAD9A, REL, WDR49, SLC16A3, DBT, CKAP2, ZDHHC5, RNASEH2B, PANK3, RPS27, UBE2R2, MT-ATP8, ILKAP, MARCKS, HJURP, AP3B1, CALM1, CREB1, SEC11A, WHAMM, UBA52, STK17B, SLC39A11, BIRC3, NT5M, GOLIM4, RPL23A, XBP1, ATP6V1A, PPM1G, ZNF506, CHORDC1, COX18, DERL1, DIAPH3, RPL39, CLEC11A, PSMA5, PIGN, DHX15, ORAI2, NSMCE3, CAB39, INPP1, PRMT1, ELMOD3, TMEM201, ARPC1B, HOMER3, CAMKK2, UBE2H, MIMS1, CXCL3, SH3BP1, LSM6, MMP9, NOC2L, FAM168B, TPM4, ACSL4, RPS12, RGS1, EVI2A, GMFG, DEF6, ANKRD36C, GAS7, RPL22L1, FBXL20, EMP3, OGFOD3, HELZ, IDS, ATP5F1D, CALM3, MVB12B, BCOR, ACTG1, HLA-DPB1, CEP170, PDE4B, WT1, ZNF518B, POLQ, ZNF335, GNA13, PLEKHO2, HSP90AB1, SPTLC2, EEF1A1, TTLL5, ETV6, CTSB, SH3BGRL, NOP14, STK3, VAMP4, CXorf38, RAB10, PEX26, INO80D, TRIB1, POLK, IFITM2, SRGAP2, PPP1R27, CNPY4, ARFIP2, SIRPB1, DDX27, COQ10B, MKNK2, UHMK1, TPP2, ATP6V1C1, KIAA0930, ATG16L2, TAF13, SEC22B, CHD3, MTBP, FZD3, PICALM, SELPLG, VPS50, CALU, JMJD6, AP5S1, CDKN1A, PRC1, CSGALNACT2, DIDO1, RANBP3, TMED5, TBC1D13, VPS36, MIMS2, APC, PPDPF, MYL6B, CD14, TGFBR1, COMMD4, CXXC5, ARHGAP27, EMG1, TARBP1, RPL8, KDM5A, SORL1, STAT1, HSPA1A, UBE2G1, PIK3CB, ZFAND5, CHPT1, HEXB, ERCC5, ZMYND8, PAAF1, NUCB2, ZBTB17, UBASH3B, PUM2, RPS11, TMPO, RNF149, KLHDC4, CD33, DYNC1H1, USP34, LSM14B, EMSY, CLIP2, DPAGT1, ATP6V1B2, CFD, ARF4, RPL4, CPEB4, ACVR1B, IGSF6, VPS25, CPSF2, ACTR3, ANP32B, TNF, TUBB6, CDCP1, ZBTB33, PRDM2, RHOB, TOMM7, GGA3, CCP110, BMI1, NOPCHAP1, TANC2, MMS22L, NFKB2, ANKRD62, MED22, HLA-DQB1, XPOT, NAA40, GK5, B2M, SRRT, NFKBID, ZNF480, IKBKB, TRMT13, ARPC5L, SKA3, ZNF263, ACP3, GNA15, CCL3L3, DUSP4, PEX16, EREG, ZNF529, ETF1, MBD1, CTSZ, OTUD1, SPCS3, IL4I1, ALDH6A1, HDAC8, TYW1, PIM3, MT-CO3, UGP2, SLC35F6, GYG1, GNL1, EMC4, RPS17, RELB, SAMD4B, ADAP2, LDHA, ZNHIT1, TOR3A, ACBD6, BAZ2A, HNRNPLL, DVL2, ANXA11, KNL1, EBNA1BP2, ZMYND19, UBE2Z, RPS19BP1, HM13, MOGS, CEP44, LILRB3, MRPS18B, JTB, VMP1, LYSMD2, ZBTB4, GTF2E2, EIF4G1, VOPP1, EIF1, MRPL12, HMMR, OSTM1, ROGDI, MAP1LC3B, TMEM121B, SOCS4, ACAP3, SLC9D1, PPIF, HLA-DMA, ST3GAL1, MAT2B, LAPTM4A, TNFAIP3, STIP1, CSPG4, PGLS, RNF170, KDM3B, MAGEF1, TRMT10C, PTK2B, DTX3L, MT-ATP6, ANKRD44, GALM, UBFD1, RPL9, EZR, ALKBH3, RHBDF2, ATP5F1B, DYNC2I2, PRAME, ISG20L2, CLSTN1, RBBP4, NR4A1, SMC2, TMEM59, RASA2, NOP53, EFTUD2, KNOP1, INPP5B, C12orf57, FBXL5, GINS4, DGKD, SHCBP1, AP4B1, TNFRSF1B, SPAG9, TXNIP, GTF2A2, ZBED11, ZNF714, CHST10, RPS16, ST3GAL6, ADAM15, CYLD, RP9, SLC36A1, AMD1, CLPX, CFAP298, EMB, MAP2K6, TENT5A, POMGNT1, SNAPC3, FMR1, TCHP, ACIN1, UBE2E1, SLFN11, TADA3, AKR1A1, MGAT1, SLFN13, CCDC90B, ZNF610, HSPA8, AVL9, ZNF160, TRAF3, ERC1, TST, CHMP3, N4BP2L2, COMMD7, ZNF813, MTARC1, SLC30A5, PIM1, HERPUD1, TNFAIP8, TNFSF15, MKRN1, NFE2L2, MALSU1, OAS2, CD300E, ELP6, SLC44A1, BAP1, LTBR, PNKP, SCAPER, FBXW11, RNF126, AHR, ELMO1, SLITRK4, AHNAK, PLK4, RPS18, UEVLD, ANXA2, COX15, ADRB2, SSNA1, RNASE6, PLEKHA2, HBEGF, ARHGEF39, HIVEP1, CYSTM1, PRAF2, RNF139, CENPB, TLK1, VRK2, MSANTD2, TTLL3, FHIP1B, ARRDC1, CCPG1, FNTA, ZC3HC1, CEP83, ZC3H10, UBC, FAM53C, NAXE, S100A10, UCP2, ITM2B, SELENOK, ANXA5, UBE2D2, ATP5PO, INO80, MRTFA, CD93, HLA-DMB, NIPAL3, PDE4A, LMNB2, RPS9, CEP152, FBXO43, HIRIP3, PDS5A, AK2, SGSM3, MAFF, P3H1, CTBP2, PRR13, RUNX2, PQBP1, MED29, RNF20, SOAT1, UBE2T, HIF1A, CTDSP1, ZNF445, DPH3, DMAC2, GOT1, CDC25B, ARAP3, HMGN2, ARL10, MCM4, PROK2, ITPR2, ALG13, PSMC4, RAP2A, IL4R, ARHGAP30, EIF2B3, IQGAP1, GRK6, IL2RG, MEGF9, ZNF503, SERPINB8, HSPH1, ARMC5, YKT6, MEN1, TMT1A, PCSK7, SS18L2, DPP7, SLC2A3, CFAP97, ATG5, RANBP9, CELF1, RGS14, PSMC6, PNRC2, MTR, PRRC2C, CDC42, ADCY9, EFHC1, ACADM, ZNF408, SLC30A4, TTLL12, ACAA2, EPM2AIP1, PPP1R9B, PMFBP1, RAB3D, ATP2B1, MCM10, BTK, CD36, FBXO3, HMG20B, OXSR1, TIMM13, MAPK12, BPI, LRTOMT, PRSS57, HMOX1, RAB1A, GTF2H3, PER1, ATP11A, KIAA0513, IGF2R, ARID1B, ZFP36L1, SUMF2, SOCS3, NSD2, E2F3, CCDC12, CLIC1, CD244, COPS4, CD163, DTHD1, XPR1, HNRNPK, SLC39A1, TMEM9, PIK3CD, GUCD1, CADM1, TTC38, PSMD7, MRPL33, SEPTIN6, ATAD5, GMEB1, SLC2A4RG, TYW2, TNFAIP6, MIX23, SDCBP, NUCKS1, NUP214, TMEM263, KCNE5, DMAC2L, COPS9, DNPEP, C22orf39, WDR90, PTEN, CAMLG, H3-3B, SMAD4, KIT, PRDM8, SMC4
